Source: Rummagene, which extracts columns of genes from supplementary tables. Genes are given as human symbols even where the study used another organism, and not in the table's order.

Genes (12): SCNN1D, TAS2R38, TAS2R3, CA6, TAS1R1, CA7, TAS2R41, SCNN1B, SCNN1G, OTOP1, FFAR3, TAS1R3
Column: main.nxml--Gene
Caption: sour genes and the relative abundances of 16 bacterial or fungal taxa were identified (**Table 4**)  Association between host genetic variants and oral bacterial and fungal taxaBACTERIA (N = 176)SCNN1Bc.949A>Grs238547c.701A>GSCNN1Drs770027731rs910556CA6rs2274330rs2274331FFAR3rs4806132TAS1R3SCNN1Grs13306653TAS2R3CA7FUNGI (N = 157)OTOP1TAS2R38TAS2R41TAS1R1

Paper: PMC9668735
